Paper: PMC8487966
Gene lists read by software from the paper's tables and supplementary files (Rummagene). Names were converted to human gene symbols, whatever the organism studied; row order is not kept.

Column: NIHMS1734646-supplement-Supplementary___Appendix__online_only_material__etc___2.xlsx-Sheet1-eMERGE_Gene
Caption: start. In general, manual review of variants is the exception. In eMERGE over 99.99% (6823**4**)
Genes (67): ACTA2, ACTC1, APC, APOB, BMPR1A, BRCA1, CACNA1A, CACNA1S, COL3A1, COL5A1, DSC2, DSG2, DSP, FBN1, GLA, HNF1A, HNF1B, KCNE1, KCNH2, KCNJ2, KCNQ1, LDLR, LMNA, MEN1, MLH1, MSH2, MSH6, MUTYH, MYBPC3, MYH11, MYH7, MYL2, MYL3, MYLK, NF2, OTC, PALB2, PCSK9, PKP2, PMS2, POLD1, POLE, PRKAG2, PTEN, RB1, RET, RYR1, RYR2, SCN5A, SDHAF2, SDHB, SDHC, SDHD, SMAD3, SMAD4, STK11, TGFBR1, TGFBR2, TMEM43, TNNI3, TNNT2, TP53, TPM1, TSC1, TSC2, VHL, WT1
